Paper: PMC3792113
Gene lists read by software from the paper's tables and supplementary files (Rummagene). Names were converted to human gene symbols, whatever the organism studied; row order is not kept.

Column: pone.0074589.s001.docx-2-Gene
Caption: information on cancer type and staging (where available) is provided in Table S1 in **File S1**  Contains Tables S1, S2, and S3. Oncomine datasets for all above threshold analyses used in this study. Datasets are referenced in text from 1–80 and indicated is the Oncomine nomenclature for a study, the original publication reference and sample descriptions. (Information from www.oncomine.org , Compendia Bioscience, Ann Arbor, MI).(DOCX)  Click here for additional data file
Genes (8): KCNK2, KCNK7, KCNK5, KCNK12, KCNK10, KCNK6, KCNK3, KCNK1
